Paper: PMC10292738
Gene lists read by software from the paper's tables and supplementary files (Rummagene). Names were converted to human gene symbols, whatever the organism studied; row order is not kept.

Column: cc9-5-e0935-s002.pdf-0-PLEKHA2
Genes (30): ACAD11 ZNF623 PHKB ZNF154 MYO1G TENT5C CC2D2A GDPGP1 MED1 ZBED3 AXL ST3GAL3 SCGB3A1 CBY1 CATSPER2 DUSP1 DUSP10 KLHL27 RGS2 LRRC19 TPRG1 TMTC2 DNAJC27 HIVEP1 RHOQ SULT1B1 ABCA5 CCDC15 ABTB3 GK5

Column: cc9-5-e0935-s002.pdf-2-CAPS
Genes (30): FOS TRPC1 RSPH3 SLC24A1 NCF1 SUSD1 ZNF417 CHRM3 CDT1 MTBP DCUN1D3 APOBR DHX33 NEU3 TM6SF1 BTBD8 GEN1 SLC9B1 FAHD2B ADGRF3 SETD6 ZBTB34 DNAAF10 TXLNB MCTP2 FITM2 HIP1 ZNF233 RHBDF2 SPRYD4

Column: cc9-5-e0935-s002.pdf-4-BCL7A
Genes (6): SOCS3 ARHGAP18 EPB41L3 GALK1 MBOAT2 CCDC61

Column: cc9-5-e0935-s002.pdf-10-ARSD
Genes (51): NID2 RBFOX2 TLE2 BBC3 CEACAM1 MROH8 RELT HAGHL SGSM3 QSER1 SETD1A PCBP4 PHPT1 FBXO31 NUMBL STAG3 PPFIBP1 LDAF1 TRIB3 BCORL1 DNTT NEO1 LAG3 MICALL1 WWTR1 BLTP3A NPM3 PTPN23 FAR2 CIC MARK4 ADAM22 ADIPOR2 PLEKHA5 TPX2 LFNG CHMP4B PFN2 AEBP1 GRAMD4 EXD2 PAFAH1B3 STXBP2 DDTL PLA2G15 CTSH PPP2R3A PSMD9 PDIA5 CEACAM21 TBC1D1

Column: cc9-5-e0935-s002.pdf-11-CORO1C
Genes (52): GFPT2 DHCR24 NLN SAMD1 PRDM15 CD101 IQCN CCNG2 KIF21B MAP3K21 CDCA8 SLC2A13 PRRG2 HDAC1 TTYH3 MOB3C YWHAH ARAP3 PLBD2 SHF SLFN13 CAND2 OASL CENPO BTBD3 SPRYD7 TEC CEP112 ZC4H2 AMOT IFI6 CNOT12 DHX37 DPH2 HSPG2 ARL11 ATP8B2 ACVR1 CIB2 IFI27L2 TGFB1I1 GALNS HVCN1 SAMD10 STX2 TAF1B ELOVL4 CCDC120 RNF122 PEX5 EPM2A FBXO5

Column: cc9-5-e0935-s002.pdf-12-RAB6B
Genes (50): HHIPL1 COMTD1 CD151 CXCL10 NACC1 MAP1A SYNE3 SLC4A2 TMEM237 CCDC51 PDE9A SANBR CDK5 MACIR GAA TMEM187 PC RRS1 VPS37C ADAM9 F11R CFAP418 DGAT1 GOLGA7B PLSCR2 SPINDOC ENTREP3 HOPX CCDC14 LGALS9 NLRX1 ENGASE ZCCHC18 SAC3D1 PHKG1 PPP1R14B TBC1D24 ZNF683 RSPH9 LZTFL1 GPT2 MEMO1 DACT1 E2F6 DAG1 EFNA1 UBXN6 ADSS1 CDK20 EIF5A2

Column: cc9-5-e0935-s002.pdf-20-CXCR2
Genes (39): CCL4L2 CSTA PLAUR SCGB3A1 MNDA FOS ARHGEF40 ROPN1L PTGS2 FFAR2 G0S2 FCGR3B PROK2 OSM RUBCNL IL1B IL1R2 CXCL8 C5AR1 TNFRSF10C CPPED1 RGS2 CEBPD IFITM3 OAS1 NCF1 JDP2 SERPING1 HCAR3 FCN1 PCOLCE HCAR2 PLBD1 CAMP BCL2A1 CIMIP1 SCGB1A1 TRIB1 CIMAP1B

Column: cc9-5-e0935-s002.pdf-21-IQCD
Genes (38): SIRPB1 TFF3 FAHD2B MARCKS TREM1 FPR1 RAB31 EGR1 SPI1 INSYN2B EGR2 LILRA6 MS4A7 ARG1 CLEC4E GLT1D1 MXRA8 TRIM34 CLEC7A CYP2F1 FOSL1 APOBEC3A CD24 QPCT KRT23 IGSF6 MEFV CXCL1 ESCO2 TLR4 S100P CA14 CCL3L1 FCAR DHRS9 CST3 RGS18 CXCR1

Column: cc9-5-e0935-s002.pdf-22-CYP27A1
Genes (39): CD248 LRRC19 B3GNT7 SLC11A1 CEACAM3 IFIT3 TSPAN1 CCL20 BASP1 TPPP3 S100A9 HECW2 FPR2 CDA ANXA3 REPS2 SLC44A4 MSMB KRT17 SIRPA NCF4 LYZ PYGL GMPR TMTC2 H1-5 PLN WFDC2 PGLYRP1 CREB5 LPCAT2 CLEC4D PRR4 IRAG1 TXLNB ABRA KCNJ15 CHN1 FCGR2A

Column: cc9-5-e0935-s002.pdf-23-PHOSPHO1
Genes (19): COL4A4 PTAFR BPIFB1 NAP1L2 LYN FEZ1 LTBR BST1 TTYH1 S100A8 LCA5L PLXNA2 NCF2 CFAP210 CMTM2 RGS17 GLB1L GABBR1 ACRBP

Column: cc9-5-e0935-s002.pdf-28-ARHGEF4
Genes (38): ADSS1 PHLDB2 HLA-DOA HAAO ARVCF TGFB1I1 STX2 HHIPL1 TK1 SDC4 GOLGA7B ZNF683 PRSS21 OSCP1 GRAMD1C CDC20 GFPT2 GPAT2 SPINDOC RNF32 LFNG AMOT IRGM GPC3 PRRG2 TXNDC5 TPX2 KIR2DL1 ARAP3 EGLN2 STAG3 MMP28 IRF6 C8orf88 GRAMD4 RBFOX2 ACVR2B MACIR

Column: cc9-5-e0935-s002.pdf-29-RNF122
Genes (33): ESAM PRKAR2B IQCN AGO4 PLEKHG1 LCA5 ADAM11 ANKRD50 SLC13A3 VASH1 GALNS CMBL AFAP1 ADAM9 LOXL2 BTBD3 NLN HACD1 MAP3K21 XYLB RUSC2 PLAC9 GSDMA MYO10 NPTXR FGFR1 DNTT ELOVL4 MAP1A TEC LARGE2 DNASE1L1 PACSIN3

Column: cc9-5-e0935-s002.pdf-30-MROH8
Genes (28): MYOM1 RAB6B ZNF404 FOXP3 ARRDC4 CEP112 HCN3 ZNF687 ARMC9 YY2 TMEM217 MICAL2 ZBED8 CCR2 ARHGAP32 SORBS1 CCDC71 ATPSCKMT FADS2 PRSS37 CGN FAM229A MTUS2 ZKSCAN7 MYT1L MMP11 DDR2 BNIPL

Column: cc9-5-e0935-s002.pdf-34-CXCR2
Genes (46): ICAM1 CAMP PLN KRT17 HSPG2 PGLYRP1 MNDA PTGS2 IRF7 CCL4L2 IFITM3 CIMAP1B ROPN1L IFIT3 CMPK2 IL1B OASL IFI6 LCA5L G0S2 PCOLCE FAR2 SLC22A4 TRIB1 IFITM2 TNFRSF10C EGR2 CA14 APOBEC3A SERPING1 CLN3 IFIT1 HCAR2 DDX60 FCN1 CXCL10 GBP5 MAP3K8 IFIT2 IGSF6 FFAR2 ISG15 HCAR3 FCGR3B CSTA OAS1

Column: cc9-5-e0935-s002.pdf-35-RBM11
Genes (45): CLIC4 RAB20 PLAUR LAMP3 SLC29A2 CCL2 SUSD4 S100A9 S100A8 BCL2A1 QPCT ENTPD1 RELT CLEC4E IL1R2 HERC6 HDX OAS3 PROK2 FCER1G EPSTI1 FCAR FPR1 SGO1 LGALS9 RASAL1 CDKN1A IL1RN TNF MX1 DRC10 MS4A6A IFI44L MARCKS LST1 KNSTRN MSRB1 MAP1LC3A TYROBP CXCL8 ZNF497 RSAD2 DSE LY6E PPP1R37

Column: cc9-5-e0935-s002.pdf-36-CLEC4D
Genes (37): GMPR KRT23 CCL4 CEBPD CCRL2 USF1 IRF8 CEACAM1 ARL11 MXD1 C5AR1 HERC5 SLC15A3 ARG2 CCL3 RAB31 SETD1A CHRNA6 TNFAIP6 FZD3 CREB5 SRC PIWIL4 ARG1 PLEK GLT1D1 S100A12 MKRN3 NQO1 SPI1 SIK2 OSM S100P PRDM11 HEXIM2 FOS LILRA6

Column: cc9-5-e0935-s002.pdf-37-TNFSF13B
Genes (40): FKBP2 P2RY14 KYNU PSPH FADS3 ANKRD22 CST3 BST1 LAG3 KCNJ15 SEMA4A CD101 FCGR1A LYZ CD24 SGPP2 GK TESC RHEBL1 STXBP2 JUP SPATS2L ZNF396 NCF4 PLSCR1 ARHGEF40 CCL3L1 NEFM ATAT1 RSPH9 ACRBP EPM2A PEAK3 MSMB CXCL1 FCGR2A TREM1 CXCR1 KCTD11 CD248

Column: cc9-5-e0935-s002.pdf-43-ENSG00000248787
Genes (13): XYLB ZNF233 BBS5 PARVA EPCIP DDI2 DERA BCL11A ZNF844 HIP1 LSM11 SPDYE3 SLC5A5
